Paper: PMC13752322 (part 2 of 2)
Gene lists read by software from the paper's tables and supplementary files (Rummagene). Names were converted to human gene symbols, whatever the organism studied; row order is not kept.

Column: 41392_2026_3024_MOESM4_ESM.docx-2-Unnamed_0
Genes (2034): AMMECR1, GJC3, NPM1, ZNF425, LY6K, ZNF217, CDKL5, ANKRD30BL, LPIN1, HR, MRPS35, HOXC10, NBPF15, BOLA1, QRFP, CLEC17A, SLC22A14, DCAF4L1, GPBP1L1, FBRS, GOLGA6A, ASB5, P4HA2, WDR77, PPIL1, TMEM80, NUCLEOLIN, OTUD4, CHKA, FFAR4, FLNC, PPM1D, LIF, PIH1D2, SLC28A3, ZSWIM7, SRL, GNG5, INAVA, VWA8, PWP2, TRIP11, CBFA2T2, ST13, RAP1GAP2, UPP1, ZNF682, DOP1B, FLT3, IL1RAPL2, IL33, SIRT5, KIR2DS2, DENND2C, PCGF1, RPN2, TSC2, CASP2, CHTF18, LDHB, RASGRP1, EFNB2, HSPA2, MS4A7, REEP3, ENOPH1, CAMTA2, ACTRT2, CLOCK, MLC1, DDX3X, XBP1, GIP, YTHDF2, DUX4, DNAJC25, ATF7, HPD, IFT122, MAFG, KIAA2012, EAF1, ZWILCH, MMADHC, ACP5, ZNF227, SPTB, DDA1, NSF, TPSAB1, DOK3, RGS21, C1orf198, ARPC1A, SPA17, STK32A, ATG4B, ANXA7, CACNA1C, PDZD11, SAMD1, NCF2, ZDHHC16, VPS33B, FAM20A, LMO4, CNIH2, CD27, RSPH4A, LRATD2, NGDN, CNP, MPEG1, HSPB6, PLBD2, WNK1, PGBD4, ARHGAP15, CPNE5, ZNF431, STK32B, DEPP1, RIGI, ZNF207, ERF, SFR1, DCHS1, PRPF38B, COP1, DMXL2, HBA2, KRTAP10-4, KRT80, IREB2, IL22RA1, MGST3, PRCD, GHRL, POPDC2, PSG7, FYTTD1, C9orf40, SYNM, SIRPA, ACTBL2, ACOX3, GLYATL1B, ENTPD1, TRIM44, MAFA, MAPKBP1, CD99, XAGE2, FBXL14, SNAPC4, SPSB2, ID4, REG1A, NRXN2, GTF2I, PIERCE2, NFATC4, NUMBL, CHFR, KRT24, PTP4A2, TIMMDC1, DNAAF9, PIK3R6, SLC10A1, P2RY12, MACF1, PLEKHF1, HHIP, CNTROB, NGEF, ZNF596, RBPJ, HOXB4, LRCOL1, TSHZ1, CELA2A, DRAXIN, TNF, RBMX, EBF4, SIGLEC9, CYB561D2, WASF2, SNX1, PUF60, PSD4, TMEM59L, GOLGA4, KLRF2, SEMA6B, GPR65, GPR32, WNK3, FCGR2C, DHRS1, CAMKK2, PDGFRA, MYO9B, IQCF2, RNF44, CD1B, B3GNT7, CDH5, SCAF1, MACROH2A2, EIF3M, RPSA, RNF182, BRINP3, C3orf85, SCAMP4, MID1, ZNF28, IQUB, CNTRL, NBDY, DPYSL3, AP1G1, MAPK9, SPMIP9, TFPT, CDK5R1, MYH14, SYCP3, FAM222B, ALPK2, XKR8, NAV1, SGO2, SULT4A1, P2RY14, HSD3B7, CREB3, MAP2K4, HDAC4, OR5AP2, YIPF5, CEND1, FAM110B, PAGR1, GPSM2, STK36, FAM13B, ZAR1, SLC30A8, APLP2, NRP1, CALML3, TNFAIP3, KRT25, MAP3K14, AURKAIP1, TTLL7, KLF4, GPR87, ACTN1, DNAAF1, MRPS21, C1QA, SIGLEC16, DSN1, ZNF517, ELN, FER1L6, COQ4, CSRP2, PAK1IP1, MCPH1, HIF3A, CCDC25, RPS6KL1, LSM11, HES3, OR1G1, ZDHHC14, PPFIBP1, PRADC1, ANAPC2, ATP5MG, GTF2H2C, APLF, PAK1, TUSC2, PACSIN2, ARHGAP31, PA2G4, KLK8, GAL3ST4, EIF2AK4, CLEC4G, ACBD4, HEXIM2, RB1CC1, EFNB1, TET2, KLHL34, CDK5RAP2, KATNAL1, TAP2, SLC25A37, EIF4E1B, OR2T5, SPACA5, HOXC6, MAML1, MFAP2, GPRC6A, ZXDA, NCAPG, CDHR5, CA7, SEM1, VPS51, ZSCAN25, CCDC175, GZF1, PRG2, EIF4H, CDC5L, FGF19, FRMPD1, ATAD3C, MRC1, CYBC1, FOXD4L5, LRBA, ZCCHC10, DEF8, OTULIN, CALHM2, OR5H2, EIF3B, BIRC5, PTTG1, LHX4, C20orf204, CSPP1, MDFIC, ABCB4, HDX, NXN, MYCL, EIF5B, CRYBG2, TRAF4, FAM47B, PILRA, CSNK1A1L, B4GALT7, ATOSA, RNPEP, MMP16, PIK3R1, EME1, DONSON, KRTAP9-6, UPK3B, AGRN, FAM8A1, ACOT11, TANK, ACOT4, OR5D13, AEN, ARID3A, ZNF891, ANKRD34B, QTMAN, NDUFB4, FGFR3, PIN1, GOPC, OCSTAMP, OLIG1, RNF11, NXF3, VLDLR, SNF8, GPRIN2, TTC23, CSE1L, PRAMEF12, SH3PXD2B, NIP7, NAE1, EPHX4, GUCY2F, SAE1, ZNF143, TRPM7, TRIM27, GFOD2, DEFB104A, TIGD5, OR10J4, GPR108, SAR1A, INPP4B, CLPSL1, RNF224, POM121L2, FOXD2, NAT1, ZPBP2, ATF5, ZNF282, ROGDI, RCBTB1, ATP4A, GUCA2B, KRTAP13-1, GATB, STK3, SPART, EDN1, TYMS, KDM4B, EMC7, VWA5B2, KDM1B, ZNF302, SPAG4, SARDH, CCT5, DRC4, TMEM126A, BRS3, CFAP77, VEPH1, KRT86, TEF, SRPK3, POU1F1, RNF146, REV3L, RTL1, UTS2R, B3GNT5, PSMC4, SIGIRR, OR52D1, SGTB, TMEM278, KIAA1755, ITGB3, OGDHL, LYSMD4, ABCD3, RASSF6, OR13C8, DNM1L, FBXW10, SRCAP, NPR2, OLA1, NFXL1, OR4D10, AGR2, TMX2, DLAT, METTL14, UBR7, HMGCLL1, ADGRD2, ERP29, FIZ1, STRC, NR4A1, EDAR, ERGIC1, CPE, LMF2, ZNF90, CSRNP3, MED4, ARV1, LCN10, LIG4, TRIM38, USP33, PCDH7, AGPAT3, ARFIP2, ACADS, KIF5A, BCKDHA, RAB38, HCN1, YRDC, ITPK1, SPATA6, P2RY6, CNDP1, THADA, ZNF558, PLEKHA6, LMF1, SCT, SEC14L2, UFL1, EIF3F, CSNK2A2IP, ZBTB46, CYP2W1, ABR, OR2T35, ZNF184, FETUB, ZNF467, PPM1H, SEPHS2, GTF2F1, HAO2, PLXND1, KLHL33, MBNL2, FAM133B, CATSPERH, PAN3, CPEB3, PPP1R18, CLCN6, ZNF521, OXCT2, STING1, RARS1, XCR1, PRC1, GRIK1, MZT2B, POLR2J2, RCL1, ZNF618, FAS, ANKRD29, PIK3R3, KCNK4, REELD1, LILRB3, SHISAL1, NCAN, GNAL, DMRTC1B, FANCE, GARIN2, REPS1, PRDM6, STAM2, OR5AL1, SDR39U1, PLSCR1, LDLRAD3, PRPF39, CIP2A, TRIM21, LMO2, DMRT2, HES4, RPGRIP1L, SLC26A4, ENO2, TMEM14C, RP1, LRFN3, PLEKHA2, VAMP1, RPL18A, TMX4, HDHD2, STK4, SRSF10, SOX6, C6orf163, METTL27, GSR, E2F5, DCTN2, OR13C2, PITRM1, PIGG, GABRA2, SLTM, CD5, TXNDC5, H3C12, EIF1AX, SETD1A, CD40LG, DAB1, GLYATL1, ODR4, BASP1, NCOR2, FOXP1, HDAC5, CLEC11A, BORCS6, RAD51C, JARID2, IMMP1L, NBN, MARS1, FAM180A, OSER1, CEP41, GNG10, NKAIN1, C1RL, C1orf162, ARHGAP28, CACNG8, TNFRSF10B, OR6C74, LYRM2, MTF2, ABCC4, GLDC, MRTFA, NPS, PPBP, SOX21, PSPH, PLEKHG7, TMA7, GPM6B, C1orf87, CYREN, TNK1, SLC44A5, TCN2, SFT2D2, LTBP3, BGLAP, CTNS, CSTPP1, IARS2, DNTTIP2, GCAT, EHD3, NEDD4, MMP19, FAM169A, RICTOR, PROKR2, GIPC2, FAM171A1, RLF, PODXL, SLC25A20, NSDHL, OR10H1, KCNN3, TASOR, ASCL3, SOX11, FUBP3, CT47B1, DUXB, IQSEC2, ANKRD36B, RITA1, PLEK, DYDC2, UBE2E2, PPP4R4, ETDB, MOB1B, BOK, PPM1N, OR8G1, SAC3D1, SYNPO2L, MRPL10, PLN, CAPS2, RDX, RNPEPL1, TNFAIP1, IRS2, PCSK1, GNG3, COL13A1, SLC2A11, FHDC1, MYO7A, IQSEC3, OR4K2, HOXB2, SMCHD1, RINT1, RNF43, GDNF, SLC26A8, TNFRSF25, SEC61A1, RNASE11, LGR5, H4C2, NRP2, CMTM6, THAP11, GALNT2, CHCHD6, LRRC3B, CLVS1, TRIB3, DCAF16, HLA-DQB1, ACP1, UBE2H, TCF7L1, INHA, RPL39, PCNX4, JCAD, UBAP1L, SBSN, BRMS1L, ZNF586, C2orf69, CATSPER4, OTOG, NAGS, RMDN1, PEX1, PI4KA, KRTAP22-1, TCEAL3, BAGE3, ZSCAN2, FOXN3, ZDHHC12, ATP11B, THEMIS, TPRN, IGSF11, MARCHF3, DUSP9, AAAS, PALMD, FBXW7, ZDHHC4, RUNX3, SFTPA1, RTL6, JAM3, SEC31A, NPHS2, MEI4, RRAGA, A3GALT2, GRK3, TCF20, PPP1R14A, TMEM139, ZNF195, SLC14A1, RC3H1, RPS6KB1, TEX29, MED23, ATG7, RNF175, SPPL3, KMT5A, TTL, APLNR, STX2, ISX, TWF2, PBX2, PTP4A3, ICAM3, ATP1A4, FH, ARMC7, ANO6, PNPLA2, PTN, ANKRD35, ACTL10, OR10A3, DAAM1, FOXC1, KCNA2, OR4F6, ATP4B, ABTB2, OR51S1, HAVCR2, ZGLP1, B3GNT2, ZNF782, ALG2, CHST10, RAD9A, NUP43, SLC50A1, CAPZA2, SMIM41, CES1, HAL, CCDC159, CHD9, CHTOP, GFPT1, CD96, PMP22, QPRT, SCARB1, OR2C3, SLC4A3, HOOK3, SIK2, BCAM, PDGFRB, CHGA, TOMM40L, MREG, AADACL4, TXLNA, CTAG2, NAA40, PCDH10, GBGT1, KCTD10, PPP3R1, SNX20, MLX, GNAZ, DNAH10, DPP7, SPZ1, TMEM41B, CRYGC, PUS1, POMT2, EFHD1, URAD, BRD3, STAU2, PCDH1, FLOT1, IDUA, DDX21, UBAP1, ZNF74, FNDC1, MAGEA4, ALAS2, TMEM82, GJD4, CD86, TOP1MT, IL15, GDAP1L1, RAE1, LRCH3, CBX3, CCL21, PLGRKT, CHAMP1, PDE6G, ZNF619, SLCO4A1, APOBEC3D, OASL, SIRT7, TRPM8, CCL27, KRTAP27-1, SORCS1, ELF5, MEIKIN, MBNL3, FPGS, PSORS1C2, ANKRD22, CFAP52, VGLL2, AMHR2, MARCKSL1, TMEM219, SCGB2A2, EGFL8, SCAF11, TBC1D8B, MS4A8, DNAJB7, CYC1, STRIP1, USP20, GSDMC, CALM3, SMARCD3, NUDT5, LPCAT2, NBPF12, CDK11A, KCNA4, LRRC32, GFRA1, SREK1, FER, VWC2L, GOSR1, ALPP, NKX2-5, DTNA, KCTD9, CAPN6, ABHD2, AGAP1, GUCY1B1, FGF21, ABHD4, PEX7, DLL3, C5orf52, ZC3H13, CLCN3, VPS26A, MROH9, RPP38, PRR36, FERMT2, NKX2-4, FAM216B, SREK1IP1, CRH, CYP26B1, NAA30, SPIN1, PLEKHH2, RAPGEFL1, CEBPZ, GGA3, KCTD7, NKX6-2, CRACR2B, STIL, RXRB, EVL, FGF23, OR7G3, LEPROTL1, DACT1, ADCY2, PROK1, PMM2, NARF, LUC7L, ENO1, CLUH, LNP1, GAB1, KLHL38, RFPL3, KIAA1614, RTRAF, IER3IP1, FITM2, C4orf36, B4GALNT3, ACTRT1, CDK2AP2, TMEM114, H4C16, ACTA1, EIF5AL1, LYAR, PCGF6, SF3B4, ANKRD34C, S1PR5, RNGTT, C1QTNF8, TBC1D12, ADAM7, PRXL2C, BAG3, DNAH1, FTMT, FAM180B, TRIQK, JAKMIP2, BPIFB2, S100A16, ZC4H2, XRCC1, CMTM3, PTBP1, PLXNC1, MAGEH1, SHC1, TMPRSS6, PYY, UBXN4, NRARP, FAM187B, BAG4, GART, SLCO6A1, PCSK9, TMEM225, AKR1C1, TLCD3A, GALK2, MACROD1, PLAG1, UCK1, ENTR1, EEF1AKMT2, RCE1, TSR2, GATAD2B, RGMA, NSD3, ANKRD53, ZNF655, FTCD, EGR1, RNF208, GMFB, SBK3, ACSL1, KRTAP2-4, GFRA4, HOXA4, UNC93A, RFX2, OR5C1, IRX1, CAD, NOTCH1, NOP9, KRTAP17-1, ARHGEF3, LBH, NPHS1, MYT1, CRTC3, STEEP1, VWA3B, CIMIP5, DDB1, SOX17, GTF3C3, CHCHD3, RBMXL3, ABCB9, CTTN, BTK, MTHFR, ACSM2A, NR2C1, SYVN1, PNPLA4, SH2D6, MAN1A1, NPLOC4, ACHE, CRY1, U2AF2, GPR139, SPIDR, FAM53B, VPS16, P2RY2, AMBP, CELF5, MIOS, MOXD1, EYS, ADCY10, SPMIP11, SLCO5A1, CDADC1, ADORA1, PRAMEF8, ATP5PD, MRPS22, FAM78B, ACE, AAGAB, IL23R, SSTR5, KRT14, METTL13, SLC35A4, MYL9, ADAMTSL3, TIMM29, OR13C9, TSSK2, IFNL4, FUBP1, CNTN4, LILRB5, GPC4, LIPE, HTR2B, B4GALT6, COX16, RBM15B, SLC29A2, GPR55, PDCD1LG2, NEK3, HRK, PADI6, DLST, XPNPEP3, MMP14, CDHR4, SDC1, RAB7A, UBL5, PHC2, SLC39A7, RLN3, LRRTM3, PRM3, RGL2, TRAPPC5, AGPS, CCL22, MTFMT, CMPK1, GPRC5C, MRPS7, MFSD6L, PET117, METTL26, FUT7, IQCF1, ALG6, PALS1, ATRX, CAMK2A, MARCHF1, HCK, NEU1, DEDD, TRIM23, PSMC3IP, SYNE2, GORASP1, CLUL1, RRAGC, MSRB2, CEACAM4, RIMS3, AP3S2, DKK2, PRF1, NICN1, TASOR2, WASHC1, PKIG, SCN3B, IRF2BP2, NDUFA7, GNB5, FIGNL1, HSPA12B, GLCE, DBR1, CAP1, SLC22A3, IGBP1, ZNF296, SMG5, PRKAB2, TGS1, SLURP1, PLOD3, TDP1, ANAPC15, SPATA16, FSHR, ACTR3, ZNF821, ZNF561, KNCN, CST6, SYCE3, TM9SF4, LIPT1, DCHS2, MIS18BP1, ZSCAN9, CACHD1, FAM170A, FCRLA, ERMP1, PLA2G2E, ARHGAP9, EFR3A, NR4A2, L1TD1, PAG1, CNTD1, L3MBTL4, TRUB2, TADA3, PRM1, EXT1, COL15A1, SHC3, TNFAIP6, SLC25A25, SRXN1, SERPINB5, FRY, ELP5, KPNA2, ALPK1, GANC, SLC15A4, CPNE1, TOR1AIP2, NTF3, ATR, NLRP4, TIMCC, IFITM5, LHFPL7, NCAPH, ZBTB8A, TTC33, THEM6, TMPRSS3, PYM1, TBC1D28, ALOX15, SYNC, ANKRD18A, CBS, RUNDC1, ST8SIA4, MYO1H, SPDYE3, CEACAM5, CHID1, SLC2A12, TNFRSF10A, LRRC39, OPTN, MUC13, CTPS1, PLAC8L1, APPL2, CHD7, DDX11, NPY4R, TICAM1, SLC44A1, NEK8, NUB1, PROSER2, NDP, EFCAB7, ITGA11, CISD1, FBXO21, SLC12A1, SRY, GOLGA6L9, CADM3, KCNJ9, SIRT6, MANSC1, APH1A, PXDC1, HPSE, SLC5A1, CDCA8, NNT, CCSAP, KCTD14, IQSEC1, PSEN2, CPEB2, KNL1, OR11H1, HSDL1, KRTCAP3, QTRT2, SLC29A1, TGFB1I1, RPA1, CSF3, WRAP53, LEAP2, KIAA1549, PRM2, JRK, GFAP, UNC119, FADD, LARP4B, TYW2, PIP5K1A, PLET1, KCNK2, SSTR4, OGN, HIPK2, TCF4, RBM45, ATP6V1G2, MAN1C1, PON3, TEX46, GTF3C1, KCNH4, RTL8C, PALM, HOXB1, SLC25A31, HEBP1, PAXBP1, CCDC80, PRSS41, IL4I1, PCYOX1, RBM12B, AP2B1, CNOT12, CHST11, ALDH1A3, RNF139, PRTN3, NIF3L1, DNAAF8, IL18R1, REEP2, SV2C, UBASH3B, NSRP1, CTNNBL1, MLH3, SPRR2E, PHF21B, XRN1, IVL, ATP8B3, CDH24, OR12D1, SRSF9, CCDC142, CREBZF, CEACAM19, TARM1, UBAP2L, GTF2F2, DNAJB2, SNRPD3, RND1, RPL26L1, EXOSC6, CINP, CYP2A6, WDR7, GABBR2, FBXW2, PPP1R12C, XPOT, H1-7, ST6GAL1, WDR62, NFE2L3, COL24A1, SPATA2L, NPC1L1, IFT43, ZNF430, PSMB3, STMN3, PHF1, RAC1, C1orf146, SCNN1D, NDEL1, SUCLG2, RCN3, YPEL1, ALDH3A1, SLFN5, RIMS1, VPS37B, SBF2, C3orf52, IL22, DEFB1, PDIA5, PNRC2, AHCYL1, L3MBTL3, TMEM107, RAG1, POLD2, METTL6, CFAP92, TMTC4, ZNF275, PEX26, AARSD1, ZBTB40, FGFR4, ZMYND11, NKTR, RAB1B, H3-4, TEDDM1, S100A13, C18orf54, CASP9, TULP4, HTR3D, COL18A1, TMEM52B, ITSN2, PGLYRP4, NLGN4Y, CHAD, ALG13, PLIN3, FNDC9, PNPLA3, TTC31, TFF3, OXR1, TEDC1, MAP2K2, HARBI1, IL4R, DTX3, HDHD3, BRINP1, FMNL1, KANSL3, EPX, GJC2, MRPL37, PTPN6, UAP1, BFAR, ALPI, SRSF3, OSR1, THOC5, TMEM11, CCDC146, C2orf78, LMO1, ARIH2, ITIH1, MAB21L1, SLC17A9, GGN, COPS2, EOLA1, CDH11, AP3B1, PTPN2, UBTF, SMC6, ZRANB1, GGT5, IL27, MAPK8IP3, DNAJC11, KLHDC2, NDUFB6, ICAM1, KLHL30, NSMCE1, RDH12, TMPRSS13, JADE2, PDCD11, RIPOR2, RAB13, PRG3, UGT2B11, PRR35, FLNA, NUDT7, RWDD2A, SMAP1, MAPKAP1, C11orf87, QRICH1, OXGR1, CRBN, C3orf80, CCL25, ZNF382, KRTAP1-3, CCNT2, SDHB, RPP14, ELOVL6, DNM1, HNRNPM, IGFBP1, LST1, POLR2I, PDCL3, TIPE1, VWA2, CDC50A, RAD23B, TBL1X, SGSH, PAFAH1B2, ST6GALNAC5, OR5P2, TM9SF3, WFIKKN1, DCLK1, H2AC20, APPBP2, KCNE4, HNF4A, ZBTB35, LANCL2, C15orf62, NPM3, ZSCAN29, DYNC2H1, TRIM11, FZD7, E2F3, DUOXA1, TLX1, CLBA1, CDK13, NUDCD3, KDSR, MED21, HNRNPCL3, RUFY2, FBXO24, LYRM9, DIS3L, ZNF525, TMEM132D, TMSB4Y, SLC66A2, SUPT6H, POU2F3, AIMP1, GPRC5D, PPOX, DHX36, SKIDA1, PEX19, MMP2, GNPTG, SMIM32, KLHL11, CHST7, PGLS, SCEL, HARS1, SPECC1, ELOVL4, SFXN5, DALRD3, WEE2, PRRT3, VAMP8, HS3ST6, RFTN1, GALNT1, SNAP25, CSHL1, TEX12, MYH13, DIP2B, FAM9C, C8orf82, TIMP2, TRPM2, FAM90A1, CPT1A, TXN2, SMTNL1, DNAJC14, RRP36, CCDC17, TMEM229A, GEM, ALAD, TTC14, CYB561D1, NUP205, MMAB, CENPC, GPR61, RORB, IFIT1, EMCN, RNF223, ALDH7A1, ZNF706, JMJD4, PIK3CA, WIPI1, COPB2, DSC1, EYA3, KLRC4, RAPGEF2, GAB2, NID1, FKBP8, SHF, CAMK1D, DRC2, ST6GALNAC4, GCNT2, HDGFL1, PDX1, SOCS4, ADAMTS6, ZNF384, TRIM54, COXFA4L3, SYMPK, LSAMP, NIFK, MINDY1, TSPAN10, C12orf57, TUBA4B, C6orf132, CARD11, GPR158, TUBA3D, VDR, CCDC66, DHFR2, SNRNP48, SLC35F4, AAR2, FAM151A, PSME3, RYK, XRCC4, SYNDIG1, KRTAP10-5, TMEM150B, CATSPER3, SLC16A4, SUN3, MEGF10, SPAG8, OR8B2, ADD3, WARS2, AKIRIN2, ACSM6, COL4A1, LTN1, IFI27L2, VCP, LZTS2, PLA2G5, ARPP21, POU6F2, XRRA1, CRB2, NXF1, PRRX2, TONSL, LRIT2, FAHD1, CLCN1, BCAR3, BEX2, SFI1, CDCP1, FTSJ3, OSBPL10, ZNF426, SRBD1, GRIPAP1, CASP1, REN, NWD2, ZBTB37, FCSK, PMPCA, CCDC28A, ITGAL, HTRA4, LZIC, ZNF583, ARK2C, NCLN, ANKRD65, GJB3, BEST3, OR7E24, ADRB1, TRANK1, REXO2, PSG5, ATP5F1A, FAM13A, GPR107, LACTB2, KLK5, CGA, PHF8, CLSTN2, ASDURF, VSTM1, ZSCAN31, GPR179, ABCA4, ASPRV1, KLHL14, FCRL4, ELOB, UPF2, PHF6, ACTL8, HAS1, INTS5, CRYGN, MFAP4, EPC1, ADAM15, TMEM260, KCNK16, PDIA6, LAS1L, ATG4C, VPS33A, SRI, KANK3, ATP6V1E1, LAMA5, CYP2F1, APMAP, UNC45B, LCE6A, GPC1, RNMT, MPZL1, ZNF771, ZNF680, PLAU, RNASE3, C6orf136, XDH, KCNH2, AADAC, SGF29, SNAI1, FOXK2, LIN7A, RELT, GP5, TMX3, SP5, TEX11, TIMP4, KPLCE, POGLUT1, TUSC1, NIPA1, EXOC2, MYOM3, CHAF1B, MIMS2, LINS1, SUPT3H, CST5, CYP3A4, ECI2, MMGT1, TMEM167A, C10orf88, TNP2, PEX11G, SPEF2, TXN, MOK, STEAP4, BMAL2, OR10A5, LCE1D, RAB3B, NCOA1, ASB15, ARHGAP17, TMEM200C, RNF111, ILKAP, ALKBH7, GLP1R, TCEANC2, CAVIN2, PRKRIP1, NRF1, ZNF483, TMC7, RASA3, FKBP6, PLPP1, IRF2BP1, CALCRL, SPMIP3, PASK, DNAL4, R3HDM4, LRP5, GPR162, CTRB1, MED18, PTPN18, PTS, ENO3, TMEM44, CDKN3, HNRNPUL2, LZTR1, RBM46, KRTAP5-9, CDK3, UHRF2, PRKD3, SALL3, MPP1, RXRA, NPHP3, AP4S1, ZNF175, LGALS7B, TREML4, ZNF160, ZNF670, IMPA2, SHPRH, ZNF536, TRIAP1, ZNF346, INSM2, FAM91A1, TAFA5, PDCD5, WDR12, PCNX1, EMILIN1, TMEM252, SNX22, TNFRSF4, SENP1, USP50, FASTKD5, PRIMPOL, C22orf31, ASPA, CORT, APBB1, TRAF3, TRPM3, ZNF490, SLC12A3, EVA1A, AQR, AP5Z1, MYRFL, STX1B, CYB5R4, MAZ, UBAP2, OR4K3, DDX17, TECPR2, CALHM5, NUCB1, SPANXA2, LZTFL1, COL25A1, MERTK, SCUBE3, NME2, TRPC5OS, OXT, EIF3H, NFRKB, PLOD1, DNAH2, GABBR1, GSTM3, CA3, PREX1, HRH4, THOC3, MYO1F, ORMDL3, CFAP99, PSIP1, NEMP1, CFAP210, TMTC3, GARS1, VWCE, CCDC13, KAT2A, KRTAP5-10, OR52K2, CNGB1, THOC6, TATDN1, CCM2L, ARF5, MYADML2, C16orf46, WNK4, ZC2HC1A, HPS4, LANCL3, DCLK3, PRXL2A, CEP85, RHOT2, SLC25A3, AGPAT1, ARL6IP5, RCOR1, PLEKHG1, SFMBT2, HNRNPCL4, ATP6V0A1, METTL4, LRRC30, EFNB3, CRYM, KRTAP5-6, HDLBP, ZNF606, ABCC1, MRPL13, SMARCAL1, SSBP4, PARP8, TSGA10, ZNF578, DBH, NEK7, MED12L, SHFL, CCNO, RRP12, NKX2-6, C1orf74, COX6A1, KIAA2013, ITPR3, RNFT2, WAPL, CAPZA1, TMEM178A, CCDC102A, SRC, NFIC, IL12B, PIP4P2, SLC26A5, PAK2, VSTM2A, CLCF1, RBM27, LTV1, FABP6, IGF1, ROS1, TTC39A, KDM2B, ZNF512B, DPPA5, SLC17A7, SDS, POU5F2, SLC7A5, HSPE1, CACNG3, SCAF4, ZNF574, DPT, DSEL, SRSF2, TCF25, CNOT7, TSPYL5, LRRC14B, UNC50, OR11H7, WWP1, WRNIP1, CCDC137, ZSWIM6, RAP1GAP, LPO, CUL4A, INPP5F, FAM24A, CCL19, HUS1, C1orf115, CMKLR1, SMIM23, DMAC1, ANKRD36, ZFAND5, ALLC, TMEM268, COL1A1, ISOC1, SACK1E

Column: 41392_2026_3024_MOESM4_ESM.docx-3-Unnamed_0
Genes (31): CTNND2, ACP5, CTSB, HMGCLL1, ZNF771, ANGPTL4, PRR20A, APOE, APOC1, PLIN2, NPB, MAZ, H1-7, ATP6V0B, CDK18, CPE, PDCL3, KRT28, TTC33, PRKRIP1, PSMG3, TMX3, KCNK4, GPNMB, CCDC13, ADAM15, CT47B1, PRPF39, TIPARP, CYP1B1, CHIT1
